Source: Rummagene, which extracts columns of genes from supplementary tables. Genes are given as human symbols even where the study used another organism, and not in the table's order.

Genes (32): CDK5, F2R, CNP, SIGMAR1, PRKCA, PIM3, TOP2A, NPC1, CDK9, CTSV, PIM2, TRAP1, KEAP1, CPT2, CPT1A, PREP, CDK2, AHR, PIM1, CTSL, SMO, AKT1, PLA2G7, CTSB, NFE2L2, SLC6A4, KPNB1, CDKN1B, CDK4, CDK7, FDFT1, CDK1
Column: aac.01210-23-s0001.docx-0-Name

Genes (54): HIF1A, TOP2A, ADRB3, CTSB, HTR2C, AHR, HTR2A, TOP1, SMO, TACR1, CNP, F2R, AVPR1B, PTAFR, HRH1, DRD2, CDKN1B, TUBA1A, CDK1, ADRB1, TACR3, HSP90AA1, FDFT1, BDKRB1, PIM1, GRIN1, SLC6A4, F2, PREP, ADRA1D, AKT1, HTR6, ESR1, CCKAR, SLC6A3, CPT1A, KPNB1, PIKFYVE, OPRM1, CDK9, HTR1B, DRD1, TUBB, SYK, CCR1, PLA2G7, PRKCA, MYLK, ADRB2, CACNA1H, NFE2L2, PTGS2, HTR1A, SIGMAR1
Column: aac.01210-23-s0002.xlsx-Tabelle1-Reference_Target_mRNA_expression_analysis

Paper: PMC10916382
